Paper: PMC5647137
Gene lists read by software from the paper's tables and supplementary files (Rummagene). Names were converted to human gene symbols, whatever the organism studied; row order is not kept.

Column: v1.xml-TABLE_1-Gene_product
Genes (5): CACNA1G, CACNA1H, GAPDH, HCN1, TLX2
